Paper: PMC12270670
Gene lists read by software from the paper's tables and supplementary files (Rummagene). Names were converted to human gene symbols, whatever the organism studied; row order is not kept.

Column: mmc1.xlsx-Supplemental_Table_S1-accession; mmc2.xlsx-Supplemental_Table_S2-accession; mmc3.xlsx-Supplemental_Table_S3-accession; mmc4.xlsx-Supplemental_Table_S4-accession; mmc5.xlsx-Supplemental_Table_S5-accession
Genes (668): A1BG AAMDC ABCD2 ABTB1 ACAA1 ACADL ACADM ACADS ACAT1 ACOT2 ACSL1 ACTB ACTN1 ACTN2 ACTN3 ACTN4 ACY1 ACYP1 ACYP2 ADHFE1 ADK ADPRH ADPRS AHCY AHSG AIFM1 AIMP1 ALDH2 ALDOA AMPD1 ANK1 ANXA1 ANXA11 ANXA2 ANXA3 ANXA5 ANXA6 ANXA7 APOA1 APOA2 APOA4 APOC1 APOC3 APOC4 APOE AQP1 ARF1 ARL6IP5 ARPC5 AS3MT ASPG ASPH ATOX1 ATP5ME ATP5PD ATP5PF ATP5PO ATP6V1F AVEN BAG1 BAG3 BANF1 BCAM BCAP31 BCAT2 BDH1 BIN1 BLVRB BOLA1 BOLA2 BOLA3 BTAF1 BTF3 C12orf57 C1QBP C6orf58 CAB39 CALM1 CALR CALU CAND2 CAP2 CAPG CAPZB CASQ1 CASQ2 CAV1 CBR1 CBX1 CBX3 CCDC6 CCN6 CCT6A CD36 CD38 CD44 CD9 CDC37 CDNF CDV3 CENPU CHCHD4 CHD8 CHP1 CIAO3 CISD1 CISD2 CLINT1 CLIP1 CLYBL CMBL CMC1 CMYA5 CNDP2 CNN1 CNPY2 COA7 COMP COPS4 COPS7A COPS8 COQ3 COQ4 COQ5 COQ7 COQ8A COQ9 CORO6 COX5A COX5B COX6C COX7C CPT1B CPT1C CPT2 CREG1 CRIP2 CRK CRKL CRYAB CSNK2B CSRP3 CUTA CYB5A CYB5B CYCS CYP21A2 CZIB DAB2 DAG1 DCN DCPH1 DCPS DCTN2 DDAH1 DDAH2 DDOST DECR1 DENR DFFA DHDH DHRS4 DLD DLG1 DMD DNM1L DOHH DPEP1 DSC1 DUS3L ECH1 ECI1 EEA1 EEF1A1 EEF1B2 EEF1D EEF1G EEF2 EFHD2 EGFR EHD2 EIF1B EIF3F ELOB ELOC EMD ENPP4 ENSA EPDR1 ERP29 ERP44 ERVMER34-1 ETFA ETFB ETHE1 FABP4 FABP5 FADD FBN1 FDX2 FETUB FGF1 FHL1 FHL3 FIS1 FKBP3 FKBP9 FLNA FLNC FMOD FN1 FSIP2 FUBP1 FUS FXN FXR1 FXYD1 FXYD6 GCSH GLOD4 GLRX3 GMFB GMPR GPAT3 GPD2 GPHN GPX1 GPX3 GPX4 GRB2 GRHPR GSTM1 GSTM2 GSTO1 GSTP1 GYS1 H1-0 H2AZ2 HACD1 HADHA HADHB HAGH HDDC2 HDGF HDHD2 HHATL HIBCH HINT1 HINT2 HK2 HMGB1 HMOX2 HNRNPD HNRNPK HNRNPL HOOK3 HRG HSCB HSD17B10 HSPA9 HSPB1 HSPB2 HSPB3 HSPB6 HSPB7 HSPB8 HYOU1 HYPK IDH3A IGBP1 IMPA1 ISCA2 ISCU ISG15 ITIH4 ITPA IVD JCHAIN JPH1 JPH2 KERA KHSRP KNG1 KPNB1 KRT35 KTN1 LAMA2 LAMB1 LAMB2 LAMC1 LAMP1 LAMP2 LDB3 LDHA LDHB LETM1 LGMN LIMD1 LIN7C LMCD1 LMNA LMNB1 LMNB2 LMOD3 LSM3 LSM7 LSM8 LUM LYRM7 LZIC MAK MANF MAP2 MAP4 MAPT MAVS MCAM MCAT MCCC1 MCCC2 MCEE MFAP5 MGST3 MIF MIX23 MLIP MMAB MPC2 MRS2 MSH2 MSRA MSRB2 MSRB3 MT-ATP8 MT-CO1 MT-CO2 MTCH2 MTMR4 MTPN MTX2 MYBPH MYCBP MYG1 MYH1 MYH11 MYH3 MYH4 MYH7 MYH8 MYH9 MYL1 MYL3 MYL4 MYL6 MYL6B MYL9 MYLK2 MYOC MYOM1 MYOM3 MYOZ1 MYOZ2 MYOZ3 MYPN NAAA NAMPT NCKAP1 NDC80 NDRG1 NDRG2 NEDD8 NEFH NEFL NEFM NEK7 NENF NEXN NFU1 NID1 NID2 NIT2 NME1 NME2 NOL3 NOLC1 NPM1 NPTN NQO2 NUCB1 NUCB2 NUDC NUDT4 NUDT9 NUTF2 OAT OBSCN OGFR OLA1 OPA1 OPTN ORM1 OSTF1 OTUB1 OXSR1 P4HA1 P4HB PADI2 PAIP1 PAK2 PALMD PARK7 PBDC1 PCBP1 PCNP PDCD5 PDCL3 PDIA3 PDIA6 PDK2 PDK4 PDP1 PDPR PEA15 PEBP1 PEF1 PEPD PERM1 PEX19 PFDN1 PFDN2 PFDN5 PFDN6 PGAM1 PGAM2 PGK1 PGM1 PGP PGS1 PHB1 PHPT1 PIN1 PIR PLEC PLIN1 PLIN3 PLIN4 PMM2 PMPCB PNPO PODXL PPIA PPIC PPID PPIE PPIF PPM1A PPM1B PPP1R12B PPP1R2 PPP2R1A PPTC7 PRDX1 PRDX2 PRDX3 PRDX5 PRDX6 PRELP PRG4 PRPS1 PRR33 PSMD1 PSMD4 PSMD7 PSMD9 PSME1 PTER PTGES2 PTGR2 PTMS PURA PYGM PYM1 PZP QDPR QKI RAB10 RAB18 RAB1A RAB1B RAB2A RAB5A RACK1 RAN RAP1A RAP2A RBBP7 RBM24 RBM3 RBM8A RCN2 RCN3 RHOA RIDA RILP RPE RPL14 RPN1 RTN2 RTN4 RTRAF RWDD1 RYR1 S100A6 S100B SACS SAMM50 SAR1B SBK2 SCN1B SCN2A SCN4B SCOC SCP2 SCRN2 SCRN3 SDHA SDHB SERPINA10 SERPINF2 SET SETD7 SGCA SGCB SGCD SGCG SGTA SKP1 SLC25A6 SLMAP SMG7 SMPX SMTN SMYD1 SNTA1 SPAG1 SPAG7 SPEG SPTA1 SPTBN1 SRA1 SRPK2 SRSF1 SRSF2 SRSF3 SRSF4 SRSF7 SSPN STAC3 STBD1 STIM1 STIP1 STRAP STX12 STX4 SUMO2 SUOX SVIL SVIP SYAP1 SYNPO SYPL2 SZRD1 TACC1 TACC2 TACO1 TBCA TCEA1 TECR TFAM TGM2 THBS4 THOP1 THRSP THTPA THY1 TIGAR TIMM10 TIMM13 TIMM44 TIMM8B TIMM9 TKT TLN2 TMA7 TMED1 TMED5 TMED9 TMOD1 TMOD4 TNNC1 TNNC2 TNNI1 TNNI2 TNNT1 TNNT3 TOM1 TOMM6 TPD52 TPD52L1 TPD52L2 TPM1 TPM2 TPM3 TPM4 TPP1 TPPP TPPP3 TPR TPT1 TRAP1 TRAPPC14 TRDN TRIP10 TRNT1 TSFM TSR2 TTC1 TUFM TXLNB TXNL1 TXNRD1 TYRP1 UBA1 UBAC1 UBE2B UBE2H UBE2K UBE2M UBE2N UBFD1 UBXN1 UCHL1 UCHL3 UCHL5 UFM1 UQCC1 UQCC2 UQCRB UQCRC1 UQCRC2 UQCRH URM1 USO1 VAPA VAPB VBP1 VCL VDAC1 VDAC2 VDAC3 VPS4A WASF2 WDR1 WFS1 XIRP1 ZNG1A ZPR1 ZYX
